Paper: PMC12170621
Gene lists read by software from the paper's tables and supplementary files (Rummagene). Names were converted to human gene symbols, whatever the organism studied; row order is not kept.

Column: Table3.docx-0-Supplement_Table_3_Antibody_clones
Genes (7): CD14, CD19, CD24, CD27, CD38, CR2, CXCR5
